Paper: PMC12297857
Source: Rummagene, which extracts columns of genes from supplementary tables. Genes are given as human symbols even where the study used another organism, and not in the table's order.

Column: 12865_2025_739_MOESM3_ESM.xlsx-Gene-Gene_Symbol_HGNC_approved
Genes (560): RBCK1, ACP5, RIGI, OSTM1, AP3D1, RABGGTA, HYDIN, TLN1, SP110, RFWD3, TGFBR1, IRF9, POU2F2, EPG5, PLAGL2, IRF2BP2, CFAP300, HELLS, IGLL1, RSPH1, ITGA2B, PSTPIP1, CSF3R, SPI1, ADA2, ZAP70, CCR2, NLRP1, ISG15, STAT3, G6PC3, UNC13D, CFHR3, TRPM7, MALT1, POLA1, CD3G, SPINK5, PIK3R1, FADD, STIM1, CCNO, MPL, FOXJ1, IL6R, STAT5B, NOX1, NBN, SAMD9L, FERMT3, TYK2, CTSC, CFI, SAMD9, IL17RA, GNE, CASP8, RAD51, NFE2L2, ITPKB, BCL10, FANCM, TAPBP, ATP6AP1, DNAL1, ERBIN, IL10RB, IL2RA, CD8A, LRRC56, OTULIN, BRMS1, RFXAP, TET2, DNAAF2, C2, FANCG, MSH6, DEF6, MYH9, CARMIL2, CXCR2, DNAAF19, FANCL, SLC46A1, UNG, DNASE2, NHEJ1, CARD11, NOS2, TNFRSF11A, CBL, GP1BB, CCDC40, IFNAR2, CARD9, CD79B, FANCF, BTK, SLC29A3, RASGRP1, SERPING1, NCF1, PDCD1, FCHO1, ICOS, PSENEN, BRCA2, TNFAIP3, ABCG8, NCKAP1L, ZNF341, POMP, IRF8, CRACR2A, AK2, POLD2, SPPL2A, SEC61A1, TTC7A, THPO, MTHFD1, SULT2B1, ORAI1, MAPK8, ICOSLG, TFRC, ZMYND10, HAX1, CHUK, ADAR, TPP2, RBM8A, SEMA3E, HAVCR2, CIB1, CSF2RB, FAS, ADA, WASHC1, NSMCE3, IRF7, ZNFX1, ADAM17, AIRE, HOXA11, CD3E, FANCA, SRP72, IL21R, IKZF2, ATM, IL17F, TINF2, SRP54, PIK3CG, RPSA, NCF2, C6, IL36RN, F12, CD46, DNAAF11, VPS45, TREX1, GP1BA, IKBKB, RHOG, MAP3K14, PAX1, NLRP12, FOXP3, CLPB, MS4A1, NFAT5, C4B, IRF4, AICDA, TAP1, BLNK, DIAPH1, SKIC3, IL21, RSPH4A, DNAH5, NFKB2, UBE2T, STN1, PTPRC, LIG1, CTNNBL1, CFTR, MCTS1, RAG2, WAS, MAN2B1, VPS13B, PARN, CTC1, ITGB3, CFHR2, TGFBR2, TLR7, PRKCD, CFB, SLC7A7, NOP10, CFAP298, RFX5, TLR3, C1R, ODAD4, TAP2, SLC37A4, JAK3, ALPK1, GLMP, PRKACG, MEFV, DNAJC21, APOL1, MSN, SAMHD1, TP53, SYK, PMS2, C8G, IFIH1, WIPF1, NFKB1, MPEG1, IL7R, CIITA, NCSTN, MAN2B2, IKZF5, FLT3, DBR1, TGFB1, RAD51C, SRC, CD27, CASP10, LIG4, CHD7, RSPH3, USP18, SLC35C1, PTPRJ, ITPR3, TERT, C8B, MAD2L2, CD70, GFI1, MASP2, POLE2, TAFAZZIN, MRTFA, IRAK4, KDM6A, LAT, FANCD2, POLD1, TOP2B, DOCK2, ITGAL, OAS1, ACTB, C1S, C1QB, JAK1, TRNT1, ANGPT1, BACH2, CFD, LRBA, CFAP221, RNASEH2B, BRCA1, DRC2, STK4, IL18BP, PLG, OFD1, RAG1, ELANE, DNAAF5, CD59, IKBKG, KNG1, POLM, RSPH9, TNFRSF4, WDR1, PRF1, PGM3, HYOU1, IL23R, BRF1, PSMB9, PRKDC, FLI1, ABCG5, DRC4, SNX10, PSMB4, IFNGR1, IL12RB2, MYSM1, IL1RN, FANCI, SH2D1A, FANCC, DOCK8, TBK1, PLEKHM1, FLNA, MASTL, CD19, CD55, CORO1A, ERCC6L2, CFH, CD3D, TICAM1, MVK, EXTL3, UBA1, ITPR1, RELA, AGR2, ITPR2, CFHR1, CYCS, MCIDAS, FCGR3A, RNF168, JAK2, EFL1, ADAMTS13, NLRC4, CD81, DNAH9, IL2RG, PLCG2, TNFSF13, SBDS, C2orf69, THBD, MDFIC, JAGN1, IL2RB, RAB27A, DNAI1, PIK3CD, NBAS, C9, ARHGEF1, STXBP2, SMARCD2, AP3B1, SOCS1, DNAH8, POLR3A, C8A, DNAAF6, TNFSF4, ETV6, INO80, SH3KBP1, IFNAR1, GINS1, STX11, TCF3, CACTIN, DNAAF3, EIF2AK3, COPA, FANCB, IL10RA, TRIM22, GP9, CTPS1, BCL11B, SASH3, POU2AF1, G6PD, RTEL1, CLCN7, MAP1LC3B2, SKIC2, NHP2, SLX4, GALE, TNFRSF13C, PSMG2, PNP, FPR1, GAS2L2, IFNGR2, RFXANK, UNC93B1, RNASEH2A, STAT1, POLR3C, C4A, FCN3, MCM10, TNFSF12, RELB, CSF2RA, CFP, LSM11, DNAJB13, DNMT3B, ITGB2, TNFRSF9, PEPD, TBX1, SH3BP2, SMARCAL1, IL12B, NFKBIA, CEBPE, IL17RC, XRCC2, ODAD3, SLC39A7, FAAP24, RNASEH2C, FASLG, NBEAL2, TBX21, C1QA, DNAH1, FOXN1, STING1, IKZF3, B2M, SMAD9, TCIRG1, CYBC1, XIAP, BLM, NCOR2, IKZF1, SPEF2, ODAD2, NLRP3, RAC2, GATA1, LCK, LPIN2, DRC1, STAT2, IRAK1, CCDC39, AP1S3, NCF4, ARPC1B, RANBP2, C1QC, DYSF, CCBE1, POLE, STK36, PTCRA, RNF31, CD247, POLR3F, LYST, NOD2, COPG1, IFNG, CXCR4, IRF3, CDC42, TNFRSF13B, DNAI2, IL6ST, ALPI, SLFN14, C3, HMOX1, IL10, CDCA7, ITK, FNIP1, TMC6, NME8, MYD88, PTEN, RIPK1, PSMB8, FYB1, RHOH, BFSP1, TUBB1, HS3ST6, ZBTB24, ERCC4, WRAP53, USB1, GATA2, RAD50, DOCK11, GFI1B, CYBA, DNASE1L3, TRAF3IP2, CYBB, MSMO1, FERMT1, RABGGTB, C5, MAGT1, SHARPIN, DNAAF1, ODAD1, STAT6, FANCE, DCLRE1B, TCN2, DKC1, ATG4A, TLR8, TPM4, TIRAP, C7, MYOF, DCLRE1C, TNFSF11, CTLA4, COG6, PSMA3, CARD14, ACD, KMT2A, CR2, TNFRSF1A, ATAD3A, IL12RB1, CLEC7A, DNAAF4, COL1A2, KMT2D, TMC8, RUNX1, LCP2, TRAF3, FAT4, CD28, TOM1, ELF4, ITCH, BRIP1, PALB2, REL, LAMTOR2
